Paper: PMC5648039
Gene lists read by software from the paper's tables and supplementary files (Rummagene). Names were converted to human gene symbols, whatever the organism studied; row order is not kept.

Column: supp_061317.117_Supplemental_Table_S2.xlsx-Sheet1-protein-coding
Caption: Supplemental Material
Genes (64): TMLHE MEF2C FLVCR1 OIP5 PAXBP1 CBR3 GATA2 C1RL ANKRD34C DLX6 PCBP1 TMEM147 RASSF8 PTPRG PSMA3 CD27 ZRANB2 SLC16A1 HLA-F PLCG1 SDCBP2 RAD51 HAND2 EDRF1 NR2F1 WAC NUTM2B RGMB SMG7 AP4B1 RPL34 PPP3CB SUCLG2 NEXN KCTD21 OTUD6B PROX1 KDM4A ZEB1 UBA6 PAQR9 RNF217 PRICKLE2 KLF3 ITGB2 SPAG5 HIPK1 TPT1 SLC8A1 LIMD1 FGD5 SEC24B LIFR ARHGAP5 CCNT2 CKMT2 MAMDC2 THUMPD3 NDUFA6 NNT TTN PAX8 TM4SF19 EIF3J
